Paper: PMC4867268
Gene lists read by software from the paper's tables and supplementary files (Rummagene). Names were converted to human gene symbols, whatever the organism studied; row order is not kept.

Column: v1.xml-Table_2-Somatic_mutations
Genes (5): KRAS, ERBB4, HRAS, PIK3CA, TP53
